Paper: PMC10839140
Gene lists read by software from the paper's tables and supplementary files (Rummagene). Names were converted to human gene symbols, whatever the organism studied; row order is not kept.

Column: IJMS-49-30.nxml-Table_1-Name
Genes (7): BAX, BID, CASP3, CASP8, CASP9, FAS, TP53
